Source: Rummagene, which extracts columns of genes from supplementary tables. Genes are given as human symbols even where the study used another organism, and not in the table's order.

Genes (11): CDK8, KDR, RET, ABL1, LCK, RPS6KB1, BRAF, MAPK9, SRC, EPHA3, KIT
Column: cb500696t.nxml--Unnamed_0

Paper: PMC4301084
